Paper: PMC2996972
Gene lists read by software from the paper's tables and supplementary files (Rummagene). Names were converted to human gene symbols, whatever the organism studied; row order is not kept.

Column: 1471-2164-11-348.nxml--Symbol
Caption: neurofilament proteins, which are generally thought of as excellent markers for neuronal lineage cells [9**5**]  List of primers used for RT-qPCR in this studyADMCRKLEEF1A2ITPK1PIK3R3ENC1TNFRSF21DNAJC22NEUROG3PIM2APLP2SCO2
Genes (12): ADM, PIM2, CRKL, ITPK1, TNFRSF21, SCO2, NEUROG3, APLP2, PIK3R3, DNAJC22, ENC1, EEF1A2
